Source: Rummagene, which extracts columns of genes from supplementary tables. Genes are given as human symbols even where the study used another organism, and not in the table's order.

Genes (9): CASP5, GSDMC, PLCG1, AIM2, CASP4, GZMB, CASP6, IL1B, CHMP7
Column: 12890_2023_2408_MOESM3_ESM.xlsx-Sheet1-Unnamed_0
Caption: genes (PLCG1) in COPD patients in both train set and test set (Supplemental Table **3**)  Additional file 3: Supplemental Table 3. Nine COPD-associated pyroptosis-related genes selected by differential expression analysis

Genes (16): CYCS, CHMP4B, BAK1, CASP1, GZMB, CASP5, CHMP6, BAX, CHMP2B, CHMP4C, GSDMD, CASP4, CHMP2A, CHMP7, CASP3, ELANE
Column: 12890_2023_2408_MOESM1_ESM.xlsx-Sheet1-Unnamed_1
Caption: Forty-seven pyroptosis-related genes have showed in Supplemental Table **1**  Additional file 1: Supplemental Table 1. Forty-seven pyroptosis-related

Genes (16): IL18, IRF2, CASP6, HMGB1, TP63, GSDMB, AIM2, IRF1, IL6, GSDMC, CASP8, CASP9, TP53, GPX4, IL1B, IL1A
Column: 12890_2023_2408_MOESM1_ESM.xlsx-Sheet1-Unnamed_3
Caption: Forty-seven pyroptosis-related genes have showed in Supplemental Table **1**  Additional file 1: Supplemental Table 1. Forty-seven pyroptosis-related

Genes (15): NOD2, PYCARD, NLRP1, PLCG1, GZMA, NLRP7, NOD1, NLRP6, NLRC4, NLRP2, TNF, NLRP3, TIRAP, SCAF11, PRKACA
Column: 12890_2023_2408_MOESM1_ESM.xlsx-Sheet1-Unnamed_5
Caption: Forty-seven pyroptosis-related genes have showed in Supplemental Table **1**  Additional file 1: Supplemental Table 1. Forty-seven pyroptosis-related

Paper: PMC10190106
